Paper: PMC12322171
Source: Rummagene, which extracts columns of genes from supplementary tables. Genes are given as human symbols even where the study used another organism, and not in the table's order.

Column: 44320_2025_122_MOESM4_ESM.xlsx-Data-gene_name
Genes (26): ARFGAP2 ARFGAP3 ARID1A ARID1B CHMP1A CHMP1B COPS7A COPS7B CREBBP DDX17 DDX5 EP300 MAGT1 MBD2 MBD3 RAB1A RAB1B SEC23A SEC23B SEC31A SMARCA2 SMARCA4 SMARCC1 SMARCC2 VPS4A VPS4B

Column: 44320_2025_122_MOESM7_ESM.xlsx-Data-A2; 44320_2025_122_MOESM8_ESM.xlsx-Data-A2
Genes (2490): AARS1 AARS2 ABCA1 ABCC4 ABCD3 ABCD4 ABCF1 ABCF3 ABHD13 ABHD17A ABHD17B ABHD17C ABHD4 ABI1 ABI2 ABL1 ABLIM1 ABLIM2 ABLIM3 ABR ABRAXAS2 ACAA2 ACACA ACACB ACAD11 ACAD8 ACAD9 ACADL ACADM ACADS ACADSB ACADVL ACAP1 ACAP2 ACAP3 ACAT1 ACAT2 ACO1 ACO2 ACOX1 ACOX2 ACOX3 ACP2 ACSL1 ACSL5 ACTB ACTN1 ACTN4 ACTR1A ACTR3B ACYP1 ADAM10 ADAM28 ADAM8 ADAMTSL3 ADCK1 ADCY7 ADD1 ADD3 ADGRE2 ADGRE5 ADGRL4 ADNP2 ADSS1 AFAP1 AFAP1L2 AFF1 AFG3L2 AGA AGAP1 AGAP3 AGFG1 AGFG2 AGMAT AGO1 AGO2 AGO3 AGPAT1 AGPAT2 AGPAT3 AGPAT4 AGPAT5 AHCYL1 AHCYL2 AIF1 AJUBA AK1 AK3 AK4 AKAP13 AKAP8 AKR1A1 AKR1B1 AKT1 AKT2 ALDH1A1 ALDH1A3 ALDH1B1 ALDH1L2 ALDH2 ALDH3A2 ALDH3B1 ALDH6A1 ALDH7A1 ALDOC ALKBH3 ALOX15 ALOX15B ALOX5 ALOX5AP AMPD2 AMPD3 ANGPTL2 ANK2 ANK3 ANKHD1 ANKRD11 ANKRD12 ANKRD13A ANKRD13D ANKRD17 ANKRD28 ANKRD44 ANKRD54 ANO6 ANP32A ANP32B ANTXR2 ANXA1 ANXA11 ANXA2 ANXA3 ANXA6 ANXA7 ANXA8 AP1B1 AP1G1 AP1G2 AP1M1 AP1S3 AP2A1 AP2A2 AP2M1 AP2S1 AP3B1 AP3M1 AP3M2 AP3S1 AP4B1 AP4S1 APBA1 APBB1 APBB1IP APBB2 APLP2 APP APPL1 APPL2 ARAP1 ARAP3 ARF4 ARF5 ARF6 ARFGAP2 ARFGAP3 ARFGEF1 ARFGEF2 ARFIP1 ARFIP2 ARG1 ARG2 ARHGAP10 ARHGAP12 ARHGAP15 ARHGAP17 ARHGAP18 ARHGAP21 ARHGAP22 ARHGAP23 ARHGAP24 ARHGAP26 ARHGAP29 ARHGAP31 ARHGAP35 ARHGAP42 ARHGAP44 ARHGAP45 ARHGAP5 ARHGAP9 ARHGDIA ARHGDIB ARHGEF1 ARHGEF10 ARHGEF10L ARHGEF12 ARHGEF16 ARHGEF18 ARID1A ARID1B ARID4A ARIH1 ARIH2 ARL3 ARL5B ARL6 ARL8B ARPC5L ARPP19 ARRB1 ARRB2 ARSA ARSB ARVCF ASAH1 ASAP2 ASAP3 ASCC3 ASF1A ASPA ASPN ASRGL1 ATF7 ATG2A ATG2B ATG4B ATG4C ATL1 ATL2 ATL3 ATN1 ATP11A ATP13A2 ATP2A3 ATP2C1 ATP6V1B2 ATP9B ATXN1 ATXN1L ATXN2 AUH B4GALT1 B4GALT7 B9D1 BAIAP2 BAIAP2L1 BAZ2A BAZ2B BCAR1 BCAR3 BCAT1 BCAT2 BCKDHB BCKDK BCL2 BCL7A BCL7B BCL7C BCL9L BCLAF1 BCR BDH2 BET1L BICD2 BIN2 BLNK BMP2K BNIP3L BPNT2 BRAF BRD1 BRD2 BRD3 BRD4 BRMS1 BRPF1 BRPF3 BRWD1 BTBD2 BTD BTF3 BTF3L4 BZW1 C1R C1RL C1S C2CD2 C2CD2L C3 C4A C4B CA12 CA13 CAB39 CAB39L CACNA2D2 CADM1 CALB2 CALCOCO1 CALML4 CALR CALU CAMK1 CAMK1D CAMK2D CAMK2G CAMK4 CAMKK2 CAMSAP1 CAND1 CAND2 CANX CAP1 CAP2 CAPN1 CAPN5 CAPNS1 CAPZA1 CAPZA2 CARM1 CARMIL1 CARMIL2 CARS1 CARS2 CASP10 CASP2 CASP3 CASP6 CASP7 CASP8 CASP9 CAVIN2 CAVIN3 CBL CBLB CBR4 CBX1 CBX6 CC2D1A CC2D1B CCAR2 CCDC85B CCDC85C CCDC88A CCDC88B CCDC88C CCDC90B CCNL2 CCNT1 CCNY CCS CD109 CD151 CD53 CD63 CD81 CD82 CD9 CDC20 CDC34 CDC37 CDC37L1 CDC42 CDC42BPB CDC42EP1 CDC42EP2 CDC42EP4 CDC42SE2 CDC50A CDC50B CDH1 CDH11 CDH3 CDK12 CDK17 CDK19 CDK5 CDK5RAP2 CDKAL1 CDKN2A CDKN2C CDR2 CDR2L CDS1 CDS2 CDYL CDYL2 CEBPD CELF2 CELSR1 CEMIP CEP170B CEPT1 CERCAM CERS4 CES2 CES3 CFD CFL1 CFL2 CGNL1 CHCHD10 CHCHD2 CHCHD3 CHCHD6 CHD1 CHD3 CHD6 CHD8 CHD9 CHKA CHKB CHL1 CHMP1A CHMP1B CHMP2A CHMP2B CHMP4A CHMP4B CHP1 CHST14 CHUK CIAO2A CIAO3 CIBAR2 CIRBP CISD1 CISD2 CKB CKMT2 CLASP1 CLASP2 CLCN3 CLCN7 CLIC1 CLIC3 CLIC4 CLIC5 CLINT1 CLIP1 CLIP2 CLK3 CLPTM1 CLPTM1L CLSTN3 CLTA CLTB CMA1 CMPK1 CNN1 CNN3 CNOT6L CNOT7 CNOT8 CNPY3 CNPY4 COL15A1 COL18A1 COL4A1 COL4A2 COL5A1 COL6A6 COLGALT1 COPG1 COPG2 COPS2 COPS7A COPS7B CORO1A CORO1B CORO1C CORO2A CORO2B COX7A1 CPEB2 CPEB3 CPEB4 CPN1 CPNE1 CPNE2 CPNE3 CPSF7 CPXM1 CPZ CRAT CREB1 CREBBP CRELD1 CRELD2 CRIP2 CRK CRKL CROCC CRTC1 CRTC3 CRYAB CRYZ CSF1R CSK CSNK1D CSNK2A2 CSRP2 CST3 CSTA CSTB CTBP1 CTBP2 CTNNAL1 CTNND1 CTSB CTSC CTSH CTSL CTSO CTTN CUL1 CUL2 CUL3 CUL4A CUL5 CXADR CYB561 CYB5R2 CYB5R3 CYBRD1 CYFIP1 CYFIP2 CYP2J2 CYP2U1 CYP7B1 CYRIA CYTH1 CYTH2 CYTH3 CYTH4 DAAM1 DAB2IP DAPK2 DBH DBT DCBLD1 DCBLD2 DCK DCLK1 DCLK2 DCN DCP1A DCP1B DCUN1D3 DCUN1D4 DCUN1D5 DCXR DDAH1 DDAH2 DDB1 DDHD2 DDX17 DDX28 DDX39B DDX42 DDX47 DDX5 DDX50 DECR1 DECR2 DEF6 DENND1A DENND1C DENND2A DENND2B DENND2D DENND4A DENND4C DENND5A DERL2 DES DGKA DGKE DGKH DGKQ DHRS13 DHRS4 DHRS7 DHRS7B DHTKD1 DHX16 DHX29 DHX30 DHX32 DHX36 DHX38 DHX40 DHX57 DHX58 DHX8 DIAPH1 DIP2A DIP2B DIP2C DIS3 DIS3L2 DLAT DLC1 DMTN DMXL1 DMXL2 DNAJA1 DNAJA2 DNAJA4 DNAJB1 DNAJB11 DNAJB12 DNAJB14 DNAJB2 DNAJB5 DNAJB6 DNAJC3 DNAJC7 DNAL4 DNM1 DNM1L DNM2 DOCK1 DOCK10 DOCK2 DOCK4 DOCK5 DOCK7 DOCK8 DOCK9 DOK2 DOK3 DOP1A DOP1B DPP7 DPP8 DPP9 DPY19L3 DPYSL2 DPYSL3 DST DSTN DTNA DTX2 DTX3L DUSP14 DUSP22 DUSP3 DVL1 DVL2 DVL3 DYNC1I2 DYNC1LI1 DYNC1LI2 DYNLL1 DYNLL2 DYRK1A E2F3 E2F4 ECE1 ECH1 ECHDC2 ECHDC3 ECHS1 ECI2 EEF1A1 EEF2 EFHD1 EFHD2 EFNA5 EHBP1L1 EHD1 EHD2 EHD4 EHHADH EHMT1 EIF1B EIF4A2 EIF4E EIF4E2 EIF4E3 EIF4EBP1 EIF4EBP2 EIF4G1 EIF4G3 EIF5A ELF1 ELF2 ELL ELL2 ELMO3 ELOVL1 ELOVL5 EMC8 EMC9 EMILIN2 EML1 EML2 EML3 ENDOG ENO1 ENO2 ENO3 ENTPD1 ENTPD2 ENTPD4 EP300 EPB41 EPB41L1 EPB41L2 EPB41L3 EPB41L4B EPC1 EPC2 EPHA1 EPHA2 EPHA4 EPHB4 EPN1 EPN2 EPS15 EPS15L1 EPS8 EPS8L2 EPX ERAP1 ERBB2 ERBIN ERF ERG ERGIC1 ERGIC2 ERI1 ERI3 ERLIN1 ERLIN2 ERO1A ESAM ESRP2 ESYT1 ESYT2 ETS1 EVI5 EVI5L EVL EVPL EWSR1 EXOC6 EXOG EXTL3 EZR F12 F13A1 F7 FABP6 FABP7 FAHD1 FAM114A1 FAM114A2 FAM168A FAM3B FAM3C FAM76A FAM76B FAM89B FARP1 FARP2 FBRS FBXO2 FBXO6 FCGRT FCHO1 FCHO2 FCHSD1 FCHSD2 FCN2 FCN3 FDX1 FER FERMT1 FERMT2 FERMT3 FES FGD2 FGD3 FGD4 FGD5 FGF1 FGF2 FGL1 FGR FILIP1L FIZ1 FKBP1A FKBP3 FKBP4 FLI1 FLNB FLNC FLOT1 FLOT2 FLRT2 FLRT3 FMNL3 FNBP1 FNBP1L FNDC3A FOLH1 FOXJ3 FOXK1 FOXK2 FOXO1 FOXO3 FRY FRYL FTH1 FUBP3 FUCA1 FUCA2 FURIN FXR1 FXR2 FYN G3BP2 GAA GAB1 GAB2 GABARAP GABARAPL2 GAK GALK1 GALK2 GALNS GALNT1 GALNT10 GALNT12 GALNT6 GALNT7 GAN GANAB GANC GAS6 GATAD2A GCDH GDPD1 GDPD3 GFOD1 GFOD2 GFPT2 GGA1 GGA2 GGA3 GIGYF1 GIGYF2 GIPC1 GIPC2 GIT1 GIT2 GLIPR1 GLT8D1 GLT8D2 GMEB1 GMFB GMFG GMIP GMPPA GMPPB GMPR GMPR2 GNA11 GNA13 GNA14 GNAI2 GNAI3 GNAO1 GNAQ GNB1 GNB2 GNB4 GNB5 GNG10 GNG12 GNG2 GNG7 GNL1 GNPDA1 GNPDA2 GNS GOLM1 GOLM2 GOLPH3 GORASP1 GORASP2 GOT1 GOT2 GPAT4 GPBP1 GPBP1L1 GPD1 GPD1L GPR107 GPR108 GPRC5A GPSM1 GPT2 GPX3 GPX4 GPX7 GPX8 GRAP GRB2 GRB7 GRK2 GRK3 GRK5 GRK6 GRPEL1 GRTP1 GSDMB GSK3A GSK3B GSN GSPT1 GSR GSTA4 GTPBP1 GTPBP2 GUCY1A1 GUCY1A2 GUCY1B1 GULP1 GZMA GZMH GZMK HABP4 HACD2 HACD3 HACD4 HACE1 HACL1 HACL2 HADHA HADHB HAGH HBS1L HCLS1 HDAC4 HDAC5 HDAC7 HDGFL2 HDGFL3 HDHD2 HEATR5A HERC4 HERPUD1 HEXA HEXB HFE HGFAC HINT1 HINT2 HIP1 HIP1R HK1 HMGB1 HMGB2 HMGN2 HMGN4 HMOX1 HMOX2 HNRNPD HNRNPF HNRNPUL1 HNRNPUL2 HOMER2 HOMER3 HOOK3 HPCAL1 HPGD HPGDS HSD17B11 HSD17B12 HSDL1 HSP90AA1 HSP90AB1 HSP90B1 HSPA12A HSPA12B HSPA1L HSPA2 HSPA4 HSPA5 HSPA8 HSPB1 HSPB6 HSPB8 HSPH1 HYOU1 IDE IDH1 IDH2 IFRD2 IGF1R IGFALS IGFBP4 IKBKB ILKAP IMPA1 IMPA2 IMPDH1 IMPDH2 INA INF2 ING3 INPP4B INPP5D INPPL1 IPO13 IPO5 IPO7 IPO8 IQGAP1 IQGAP2 IREB2 IRF2BP1 IRF2BPL IRF3 IRF4 IRF5 IRF7 IRF8 IRF9 IRS1 ISG20 ISOC1 ISOC2 ITCH ITGA1 ITGA2 ITGA6 ITGA7 ITGA9 ITGAL ITGAV ITGAX ITGB1 ITGB2 ITGB5 ITGB6 ITIH1 ITIH3 ITIH4 ITM2B ITPKC ITPR1 ITPR2 ITPR3 ITSN1 ITSN2 IVD JAK1 JAK2 JAK3 JAM2 JAM3 JMJD1C JUN JUND KANK1 KANK2 KANK3 KANK4 KATNA1 KATNAL1 KBTBD11 KBTBD6 KCTD1 KCTD10 KCTD21 KCTD6 KDM1B KDM2A KDM4C KDSR KEAP1 KHDRBS1 KHNYN KHSRP KIAA1217 KIF13A KIF13B KIF16B KIF1B KIF1C KIF2A KIF2C KIF3A KIF5B KIFC3 KLC1 KLC2 KLC4 KLF13 KLHL22 KLHL26 KLHL36 KLHL5 KLHL9 KMT2A KMT2C KMT2D KPNA1 KPNA3 KPNA4 KPNA6 KRAS KRT18 KSR1 KTN1 LAMA3 LAMB2 LANCL1 LAP3 LARP1 LARP1B LARP4 LARP4B LCK LCP1 LCP2 LDB3 LDHA LDHB LDLR LDLRAP1 LGALS3 LGMN LHPP LIMCH1 LIMD1 LIMK1 LIMK2 LIN7A LLGL1 LMAN2 LMCD1 LMF1 LMF2 LMNB1 LMNB2 LMO7 LNPEP LNX1 LONP1 LONP2 LOX LOXL1 LPCAT1 LPCAT2 LPCAT3 LPCAT4 LPIN1 LPIN2 LPP LPXN LRBA LRCH1 LRCH3 LRCH4 LRG1 LRP1 LRRC40 LRRC8A LRRC8C LRRC8E LRRFIP1 LRRFIP2 LSG1 LSM14A LTA4H LTBP1 LTBP4 LUC7L3 LUZP1 LYN LYPLA1 LYPLA2 LYSMD2 LZTS2 MACF1 MACROD1 MACROD2 MAFG MAGI1 MAGI3 MAML1 MAML2 MAN1A1 MAN1A2 MAN1B1 MAN1C1 MAN2A1 MAN2A2 MAN2B1 MAN2B2 MAP1A MAP2K1 MAP2K2 MAP2K3 MAP2K4 MAP2K5 MAP2K6 MAP2K7 MAP3K2 MAP3K5 MAP3K6 MAP4K1 MAP4K2 MAP4K3 MAP4K5 MAP7 MAP7D1 MAPK1 MAPK12 MAPK13 MAPK14 MAPK3 MAPK7 MAPK8 MAPK9 MAPKAPK3 MAPKBP1 MAPRE1 MAPRE2 MARK2 MARK3 MARK4 MAST3 MAST4 MBD2 MBNL1 MBNL2 MBOAT2 MBOAT7 MCAM MCCC2 MCRIP1 MCRIP2 MCU MCUB MCUR1 ME1 ME2 ME3 MECR MED13 MEF2A MEF2C METAP1 MFAP4 MFGE8 MFN2 MGST1 MIB1 MIB2 MICAL1 MICAL2 MICAL3 MICALL1 MIDEAS MIER1 MIGA2 MINDY2 MINK1 MITF MKNK1 MKRN1 MKRN2 MLF2 MLLT3 MMP15 MMP19 MMP3 MOB2 MOB3A MOB3B MOB3C MON1A MON1B MORC2 MORC3 MOXD1 MPDZ MPP2 MPP7 MRC1 MRTFA MRTFB MSI1 MSI2 MSRB2 MSRB3 MST1 MST1R MTA1 MTCH1 MTCH2 MTFR1 MTFR1L MTHFD1 MTHFD1L MTMR10 MTMR12 MTMR2 MTMR6 MTMR9 MTRF1 MTRF1L MTSS2 MTX3 MVB12B MX1 MX2 MYEF2 MYH10 MYH14 MYH9 MYL3 MYO19 MYO1B MYO1C MYO1D MYO1E MYO1F MYO5A MYO5B MYO5C MYO9A MYO9B MYOF N4BP1 NAA15 NAA16 NAAA NAB2 NACC1 NACC2 NAP1L1 NAP1L4 NAPA NAPB NARF NBEA NBEAL1 NBEAL2 NCAM1 NCK1 NCKAP1L NCOA1 NCOA2 NCOA7 NCOR1 NCOR2 NCS1 NDE1 NDEL1 NDRG1 NDRG2 NDRG3 NECAP1 NECAP2 NECTIN1 NECTIN2 NECTIN3 NEDD4 NEDD4L NEDD9 NEFM NEGR1 NEK6 NEK8 NEK9 NF2 NFATC1 NFATC3 NFATC4 NFIA NFIB NFIC NFIX NFKB1 NFKB2 NFKBIA NFKBIB NFKBIE NFS1 NIBAN2 NID2 NIPSNAP1 NIPSNAP2 NKIRAS1 NKIRAS2 NLE1 NME1 NME3 NME4 NMI NMNAT1 NMNAT3 NMT1 NMT2 NOTCH2 NPEPPS NPM1 NPM3 NPTN NR2C1 NR2C2 NR2F2 NRAS NRBP2 NRDC NSD3 NSFL1C NT5C2 NT5C3B NUBP1 NUBPL NUCB1 NUCB2 NUDC NUDT16 NUDT16L1 NUDT3 NUDT4 NUMB NUMBL OGDH OGFRL1 OLFM1 OLFM4 OLFML1 OLFML3 OMD OSBP OSBP2 OSBPL10 OSBPL11 OSBPL1A OSBPL5 OSBPL8 OSBPL9 OXSR1 P4HA2 P4HB PABPC4 PACS1 PACS2 PACSIN1 PACSIN2 PACSIN3 PAFAH1B1 PAFAH1B2 PAFAH1B3 PAFAH2 PAK1 PAK2 PAK4 PALMD PANK2 PANK3 PAPOLA PAPSS1 PAPSS2 PARD3 PARD3B PARD6G PARP2 PARVA PARVB PATZ1 PAXBP1 PCBD1 PCBD2 PCBP2 PCCA PCDH1 PCDH7 PCGF2 PCGF5 PCK2 PCMTD1 PCSK5 PCSK6 PCYOX1L PDCD2 PDCL PDE2A PDE4A PDE4D PDE5A PDGFRA PDGFRB PDHB PDIA3 PDIA4 PDIA5 PDIA6 PDK1 PDK2 PDLIM1 PDLIM3 PDLIM5 PDLIM7 PDPR PDS5B PDXP PEAK1 PEBP1 PEBP4 PECR PEF1 PFKFB3 PFKL PFKM PFKP PFN1 PGAM1 PGGT1B PGM1 PGM2 PGM2L1 PGM5 PGP PHACTR2 PHACTR4 PHC1 PHC2 PHETA2 PHF1 PHGDH PHIP PHLDB1 PHLDB2 PI4K2A PI4K2B PIAS1 PIAS2 PIAS4 PIK3C2A PIK3CA PIK3CB PIK3CD PIP4K2A PIP4K2B PIP4K2C PIP4P1 PIP5K1C PITPNA PITPNB PITPNC1 PITPNM1 PKM PKN1 PKN2 PKP3 PLA2G7 PLAT PLCB1 PLCB2 PLCB3 PLCB4 PLCD1 PLCD3 PLCG1 PLCG2 PLCL2 PLD2 PLD3 PLEC PLEK2 PLEKHA1 PLEKHA2 PLEKHA5 PLEKHA7 PLEKHF1 PLEKHG1 PLEKHG2 PLEKHG3 PLEKHO2 PLIN3 PLOD3 PLPP2 PLSCR1 PLSCR3 PLSCR4 PLXDC2 PLXNB1 PLXNB2 PLXNC1 PLXND1 PMM1 PMM2 PMPCA PNKD PNMA1 PNMA2 POGLUT1 POGLUT2 POGLUT3 POLB POLL POLR3B POR POU2F2 PPA1 PPA2 PPFIA1 PPFIBP1 PPFIBP2 PPIB PPIC PPIF PPIH PPIL1 PPIL2 PPIL3 PPIL4 PPIP5K1 PPIP5K2 PPL PPM1A PPM1B PPM1F PPM1K PPM1M PPP1CA PPP1CB PPP1CC PPP1R12A PPP1R12C PPP1R13B PPP1R13L PPP1R14C PPP1R9B PPP2R1A PPP2R1B PPP2R2A PPP2R2D PPP2R5B PPP2R5C PPP2R5D PPP2R5E PPP3CA PPP3CB PPP3CC PPP4R3A PPP6R1 PPP6R2 PPP6R3 PPWD1 PRAG1 PRCP PRDX2 PRDX3 PREX2 PRKAB1 PRKACA PRKACB PRKAG1 PRKAG2 PRKAR2A PRKAR2B PRKCA PRKCB PRKCD PRKCH PRKCQ PRKCZ PRKD1 PRKD2 PRKG1 PRMT1 PRMT2 PRMT3 PROM1 PROS1 PRPF40B PRPH PRR12 PRRC2A PRXL2A PRXL2B PSD3 PSEN1 PSIP1 PSMB10 PSMB5 PSMB8 PSMD11 PSME1 PSME2 PSME3 PSTPIP1 PSTPIP2 PTBP3 PTDSS2 PTGR1 PTGR2 PTP4A2 PTPN12 PTPN18 PTPN2 PTPN21 PTPN3 PTPRA PTPRE PTPRK PTPRM PTPRS PUM1 PUM2 PURA PUS7 PVR PWWP2B PXN PYCR1 PYCR3 PYGB PYGL PYGM QKI QPCTL QSER1 QSOX2 R3HDM2 RAB10 RAB11A RAB11B RAB11FIP2 RAB11FIP4 RAB12 RAB14 RAB18 RAB1B RAB20 RAB21 RAB23 RAB27A RAB27B RAB2A RAB2B RAB30 RAB31 RAB32 RAB33B RAB35 RAB3D RAB3IL1 RAB43 RAB5A RAB5B RAB5C RAB6A RAB7A RAB8A RAB8B RABEP1 RABEP2 RABGAP1 RABGGTB RAD23A RAD23B RAF1 RAI1 RALA RALGAPA1 RALGAPA2 RAN RANBP10 RANBP6 RANBP9 RAP1A RAP1B RAP1GAP RAP1GAP2 RAP2A RAPH1 RARA RARS1 RARS2 RASA2 RASA3 RASAL3 RASL12 RASSF1 RASSF2 RASSF4 RAVER1 RB1 RBL2 RBM15B RBM26 RBM47 RBMS1 RBMS2 RBMS3 RBMXL1 RBP5 RBPMS RCAN1 RCC1 RCC1L RCN1 RCN2 RCOR1 RDH10 RDH11 RDH13 RDH14 RDX REEP3 REEP4 REEP5 REEP6 RELA RELB RERG RETREG2 RETREG3 RFFL RFLNA RFLNB RFX2 RFX3 RGL2 RGS10 RHBDF1 RHBDF2 RHOC RHOG RHOT1 RHOT2 RIC8A RIC8B RILP RILPL1 RIN1 RIN3 RIOK1 RIOK3 RIOX1 RIOX2 RIPK2 RIPK3 RIPOR1 RIPOR2 RMDN3 RNF126 RNF166 RNF167 RNPEPL1 ROCK1 ROCK2 ROR2 RPL26L1 RPRD1A RPS27L RPS6KA1 RPS6KA4 RPS6KA5 RPS6KB1 RPS6KB2 RRAD RRAS RRAS2 RRBP1 RRM2 RSBN1 RSBN1L RTCA RTN1 RTN3 RUFY1 RUFY2 RUFY3 RUNX1 RUNX3 RXRA RXRB RYBP S100B SACK1E SACK1F SACK1G SAMD4A SAMD4B SAP30L SAR1A SAR1B SBF1 SBF2 SCAF4 SCAF8 SCAMP1 SCAMP2 SCAMP4 SCARB2 SCD5 SCLY SCO1 SCO2 SCRIB SCRN2 SCRN3 SDC1 SDCBP SDCBP2 SDF2 SDF2L1 SDF4 SDR16C5 SEC11A SEC11C SEC22A SEC22B SEC23A SEC23IP SEC24A SEC24B SEC24C SEC24D SECISBP2 SECISBP2L SEMA3B SEMA4B SEMA4D SENP3 SENP6 SENP7 SEPHS1 SEPHS2 SEPTIN1 SEPTIN11 SEPTIN2 SEPTIN4 SEPTIN8 SEPTIN9 SERBP1 SERINC1 SERINC3 SERPINA4 SERPINA5 SERPINA6 SERPINB1 SERPINB10 SERPINB5 SERPINB6 SERPINB8 SERPINB9 SERPINE2 SERPINF1 SERPINF2 SESN1 SESN3 SET SETD1B SFN SFXN1 SFXN2 SFXN3 SGIP1 SGTA SGTB SH2B2 SH2D3A SH2D3C SH3BGRL2 SH3BGRL3 SH3BP1 SH3BP4 SH3BP5 SH3BP5L SH3GL1 SH3GL2 SH3GLB1 SH3GLB2 SH3PXD2A SH3PXD2B SH3RF1 SHANK2 SHANK3 SHB SHF SHKBP1 SHMT1 SHOC2 SIK2 SIKE1 SIPA1 SIPA1L1 SIRAL1 SIRAL2 SIRT2 SIRT3 SLC12A4 SLC12A6 SLC1A1 SLC25A12 SLC25A16 SLC25A20 SLC25A22 SLC25A24 SLC25A29 SLC25A42 SLC27A1 SLC27A4 SLC2A5 SLC34A2 SLC35A1 SLC35A4 SLC39A6 SLC43A2 SLC43A3 SLC44A1 SLC44A2 SLC4A2 SLC4A7 SLC7A5 SLC7A8 SLCO2B1 SLIT2 SLIT3 SLK SLTM SMAD1 SMAD2 SMAD3 SMAD4 SMAD5 SMAP1 SMAP2 SMARCA2 SMARCC2 SMARCD3 SMPDL3A SMPDL3B SMURF2 SNCG SNRK SNTA1 SNTB2 SNX1 SNX11 SNX18 SNX2 SNX30 SNX33 SNX5 SNX6 SNX7 SNX9 SOD3 SORBS1 SORBS2 SOS1 SOS2 SP3 SPAG9 SPATS2 SPATS2L SPECC1 SPECC1L SPPL2A SPPL2B SPRY1 SPTBN2 SPTLC2 SPTLC3 SRCIN1 SRPK1 SRPK2 SRSF4 SRSF8 SRSF9 SS18 SSBP2 SSBP4 SSH2 SSH3 ST3GAL4 STAM STAM2 STAMBPL1 STARD13 STARD3 STAT2 STAT3 STAT5A STAT5B STAT6 STAU1 STAU2 STIM1 STIM2 STK10 STK11 STK17B STK24 STK25 STK3 STK33 STK38 STK38L STK39 STON2 STRADA STRAP STRBP STRIP1 STRIP2 STRN STRN3 STRN4 STT3A STT3B STX10 STX11 STX12 STX2 STX3 STX4 STX7 STXBP1 STXBP2 STXBP3 STXBP5 STYX SUCLA2 SUCLG2 SUGCT SULF2 SULT1A1 SULT1B1 SUMF1 SUMF2 SUMO3 SUN2 SWAP70 SYK SYNCRIP SYNE1 SYNE2 SYNGR2 SYNJ1 SYNJ2 SYTL1 SYTL2 TACC1 TAF15 TAF5 TANC1 TANC2 TAOK1 TAOK3 TAP1 TAP2 TAPBP TAPBPL TARBP2 TARS3 TASP1 TBC1D1 TBC1D10A TBC1D10B TBC1D10C TBC1D12 TBC1D14 TBC1D15 TBC1D16 TBC1D17 TBC1D2 TBC1D22A TBC1D22B TBC1D2B TBC1D4 TBC1D9 TBC1D9B TBK1 TCEA1 TCF12 TCF20 TCF4 TCP11L1 TCP11L2 TCTN3 TENM3 TENT5C TES TFCP2 TFDP1 TFEB TFRC TGFB1 TGFB1I1 TGFB3 TGFBI TGFBR2 THBS4 THEMIS THEMIS2 THOP1 THUMPD3 TIAL1 TIMP3 TINAGL1 TIPE3 TJP1 TJP3 TK2 TLE1 TLE2 TLE4 TLK1 TLK2 TLN1 TLN2 TM9SF2 TM9SF3 TMED1 TMED3 TMED5 TMED7 TMED8 TMED9 TMEM102 TMEM120A TMEM120B TMEM167A TMEM167B TMEM184C TMEM41A TMEM63B TMEM87A TMEM9B TMOD1 TMOD2 TMOD3 TMTC4 TMUB1 TMX1 TNFAIP3 TNFAIP8 TNK1 TNK2 TNPO1 TNPO2 TNPO3 TNRC6A TNRC6B TNRC6C TNS1 TNS2 TOM1 TOM1L1 TOM1L2 TOP2B TOP3B TOR1A TOR1B TOR2A TP53I3 TPD52 TPD52L1 TPM1 TPM2 TPM4 TPST1 TPST2 TRAF1 TRAF2 TRAF3 TRAF4 TRAF6 TRAP1 TRAPPC6A TRAPPC6B TRERF1 TRIM2 TRIM21 TRIM22 TRIM26 TRIM27 TRIM28 TRIM3 TRIM33 TRIM38 TRIM5 TRIM68 TRIP10 TRIP6 TRPV2 TRUB1 TSC22D1 TSC22D2 TSLIG3B TSLIG3C TSPAN1 TSPAN14 TSPAN15 TSPAN3 TSPAN31 TSPAN8 TSPAN9 TTC39A TTC39B TTC39C TTC7B TTC9 TTC9C TUBA4A TUBB TUBB2A TUBB2B TUBB4B TUT7 TWF1 TWF2 TXNDC12 TXNDC5 TXNL4A TXNL4B TXNRD2 TXNRD3 TYK2 UACA UAP1L1 UBA5 UBA6 UBA7 UBAP2 UBE2B UBE2E2 UBE2F UBE2G1 UBE2G2 UBE2J1 UBE2J2 UBE2L3 UBE2L6 UBE2M UBE2N UBE2Q2 UBE2R2 UBE2V2 UBE3A UBE3B UBE3C UBN1 UBN2 UBP1 UBQLN1 UBR1 UBR2 UBXN2A UCHL3 UCK1 UEVLD UGGT1 UGGT2 UHRF2 UNC119 UNC119B UNK UNKL UQCRC2 USP12 USP15 USP19 USP20 USP22 USP25 USP28 USP3 USP33 USP4 USP46 USP5 VAMP3 VAPA VASP VAT1 VAV1 VAV2 VAV3 VDAC1 VDAC2 VDAC3 VEZF1 VIM VLDLR VNN1 VNN2 VPS13A VPS13C VPS26A VPS26B VPS33A VPS33B VPS37B VPS37C VPS39 VPS4A VPS4B VRK1 VRK3 VSNL1 VTI1A VTI1B WASF2 WASF3 WDFY1 WDFY2 WDFY3 WDFY4 WDR37 WHAMM WIPF2 WIPI2 WNK1 WWC1 WWC2 WWOX WWP2 WWTR1 YAF2 YAP1 YARS1 YES1 YIPF1 YTHDC2 YTHDF2 YTHDF3 YWHAE YWHAG YWHAH YWHAQ ZBTB4 ZBTB47 ZBTB7A ZC3H12A ZC3H7A ZC3H7B ZDHHC13 ZDHHC17 ZDHHC20 ZDHHC21 ZDHHC7 ZEB1 ZEB2 ZER1 ZFAND5 ZFAND6 ZFP36L2 ZFYVE16 ZFYVE9 ZHX3 ZKSCAN1 ZKSCAN8 ZMYM2 ZMYM4 ZNF148 ZNF22 ZNF24 ZNF280D ZNF292 ZNF362 ZNF384 ZNF397 ZNF436 ZNF512 ZNF516 ZNF532 ZNF592 ZNF652 ZNF703 ZNF771 ZSCAN26 ZYG11B ZYX
